Gene lists read by software from the paper's tables and supplementary files (Rummagene). Names were converted to human gene symbols, whatever the organism studied; row order is not kept.

Genes (10): BAX, BCL2, CCND1, CCNE1, CDK4, CYP11A1, CYP19A1, ESR1, FSHR, PCNA
Column: animals-12-02132.nxml--Gene_Name
Caption: with gDNA Eraser. The primers and sequences used in this study are shown in **Table 1**  Sequences for primers used in quantitative real-time RT-PCRBAXBCL2Caspase3PCNAStARCYP19A13β-HSDCYP11A1CDK4CCND1CCNE1ESR1LHRFSHRβ-actin

Paper: PMC9404746
